Paper: PMC11165579
Source: Rummagene, which extracts columns of genes from supplementary tables. Genes are given as human symbols even where the study used another organism, and not in the table's order.

Column: pr4c00112_si_001.pdf-2-Gene_name
Genes (13): ACTB, GAPDH, COL1A1, VIM, FN1, FLNA, HSPA8, COL12A1, COL6A3, ENO1, ACTG1, HSP90AB1, COL1A2

Column: pr4c00112_si_001.pdf-3-MYH9
Genes (19): PKM, LAMC1, AGRN, EEF1A1, ACTN4, HSPA5, CLTC, ACTC1, ACTA1, HSPG2, LMNA, THBS1, TGFBI, TPI1, ACTN1, HSP90AA1, ALDOA, LAMB1, KRT1

Column: pr4c00112_si_001.pdf-4-GSTP1
Genes (21): CDH2, LAMA4, GSN, P4HB, COL3A1, KRT18, MMP2, TUBB4B, LAMA5, TUBB4A, PLAT, TUBB, HSPD1, SERPINE1, NPM1, FBN1, TNC, TUBA4A, GPI, COL6A1, APP

Column: pr4c00112_si_001.pdf-5-KTN1
Genes (19): CALR, LCN2, QSOX1, DCN, POSTN, RPS27A, UBA1, LGALS3BP, NUCB1, PDIA3, MMP1, CAST, PXDN, CD109, PDIA4, HSP90B1, CFL1, PFN1, CLSTN1

Column: pr4c00112_si_001.pdf-6-MDH2
Genes (19): ACLY, ATIC, DDB1, CCT4, ANXA1, YWHAQ, SCG2, CLU, HNRNPU, ANXA2, MET, COL5A2, TFRC, HNRNPK, APLP2, XRCC6, FAT1, SPARC, PSAP

Column: pr4c00112_si_001.pdf-7-TAGLN2
Genes (21): RRBP1, CAD, FGB, CTSD, EIF4A1, SERPINA3, PTBP1, AKR1B1, PPIB, ALDOC, SF3B3, PARP1, ALDH1A1, COL6A2, AARS1, SERPINH1, TPM1, NID1, EFEMP1, FGA, IPO5

Column: pr4c00112_si_001.pdf-8-PLOD1
Genes (20): COL6A2, FAM3C, HYOU1, RPLP2, CALU, CLIC1, NAMPT, CCT6A, COL4A2, GOLM1, LOXL2, TUBB6, XPO1, TIMP2, PTPRF, FBN2, HSPB1, S100A11, VWF, SERPINE2

Column: pr4c00112_si_001.pdf-9-AHCY
Genes (21): DAG1, CFH, MIF, GMPS, LTBP1, AP2B1, LUM, FGG, RPS4X, STMN1, CTNNA1, PA2G4, NID2, CSE1L, FSTL1, RCN1, SEMA3A, BGN, HMGN2, PLTP, TGM2

Column: pr4c00112_si_001.pdf-10-COL7A1
Genes (21): ALDH1A3, SERPINF1, ALCAM, C3, SDF4, CALD1, HMGB1, RPL3, GPC1, LASP1, GANAB, CSPG4, GGH, SPOCK2, MAN2A1, IGF2R, RPSA, PLOD3, C1R, SPP1, RPS3A

Column: pr4c00112_si_001.pdf-11-SPP1
Genes (19): PSMC2, NUCB2, LTBP2, CD44, SEPTIN9, ADAM10, SERPINB2, APEH, DARS1, PRKCSH, DDX5, CTSC, VGF, DMBT1, TIMP1, NQO1, PRDX5, DES, SRGN

Column: pr4c00112_si_001.pdf-12-PLOD2
Genes (21): ERAP1, LAMC2, COL5A1, LAMA3, IGFBP7, SOD1, IGFBP6, DKK3, CCN1, PAM, ECM1, COTL1, PCOLCE, DSG2, RPS2, THBS2, GLG1, ARCN1, ITGB1, EEF1D, PLAU

Column: pr4c00112_si_001.pdf-13-CAPN2
Genes (21): AP1B1, PSMB5, HEXB, FBLN1, COPB1, SEPTIN7, SH3BGRL, GLOD4, CAPZA1, YBX1, CBR1, PRRC2C, BMP1, PEBP1, EIF3G, C1S, CFL2, CBX3, APEX1, PDIA6, LAMA2

Column: pr4c00112_si_001.pdf-14-NRP1
Genes (19): AKR1C1, UGGT1, DDX1, HEXA, SEMA7A, ACO1, MTDH, CDH1, PDAP1, FUCA2, COCH, CAPG, PTX3, DBN1, AP2A1, CTSV, CST3, CRIM1, LSR

Column: pr4c00112_si_001.pdf-15-PCSK9
Genes (20): TMSB4X, NRCAM, CPA4, HPRT1, IGFBP4, DBI, RPL10A, SPOCK1, SEC23A, RPS16, AKR1C3, PRDX3, VCAN, SDC4, CTSB, TMPO, ERP29, ATP5F1B, LGALS3, PSMC6

Column: pr4c00112_si_001.pdf-16-CTNND1
Genes (20): SEMA3C, ADAM9, ACAT2, SLC3A2, ANXA5, TFPI, AK2, PRDX4, COL18A1, RPL21, HLA-C, CACYBP, YBX3, ATP6AP2, DKK1, EGFR, RPL10, DCTN1, ANPEP, CAPN1

Column: pr4c00112_si_001.pdf-17-ACTN3
Genes (21): ATP1A1, ST14, CARS1, RNASET2, PDCD5, PGLS, CANT1, ASS1, KLK6, CRYZ, SERPINA1, ARHGDIA, ACOT7, CDH5, CALB2, ADSS2, SNRPA, EIF4A3, CCDC80, RSL1D1, PCDH1

Column: pr4c00112_si_001.pdf-18-CTGF
Genes (21): CAPZB, MAN2B1, S100A4, SPINT1, NPC2, ITGB4, CBX1, SRSF3, SNRPD2, CST6, SERPINC1, TFPI2, MARCKS, RPS7, HLA-A, RPL8, TRAP1, CTSH, MMP3, ATP6V1B2, RPS17

Column: pr4c00112_si_001.pdf-19-TXNDC5
Genes (21): SUB1, MYOF, ABCF1, AP2A2, CAPZA2, SKP1, GALNT2, KLK10, ALDH7A1, PTPRK, FKBP10, ADH5, ST13, DDX3X, ANXA6, ITGA2, EDIL3, NIT2, TPD52L2, RPS11, NT5E

Column: pr4c00112_si_001.pdf-20-ACTL6A
Genes (21): GRN, PRSS23, CTSL, TINAGL1, LDLR, CPVL, EIF4H, EIF3H, LAMB2, LGMN, DBNL, B2M, YARS1, CGREF1, BIN1, ARHGDIB, CAT, ECH1, IGFBP5, PTPRS, SH3BGRL3

Column: pr4c00112_si_001.pdf-21-VASP
Genes (21): RPL12, IGFBP3, DDX6, RCN2, ADA, LTBP3, BCCIP, ADAMTS1, AP1G1, CLEC11A, SUMO2, CRK, RCC1, TGOLN2, GBA1, CAVIN1, RPL28, RANBP1, EXT2, PPP1CB, MMP7

Column: pr4c00112_si_001.pdf-22-SMAP
Genes (20): NOMO2, ASNS, GNS, HTRA1, LFNG, RPL17, VCAM1, PTMA, MSLN, ADK, CTNNB1, ERO1A, COL4A1, EPCAM, FXR1, ATRN, NRP2, GOLGB1, FSTL5, SVEP1

Column: pr4c00112_si_001.pdf-23-RBBP4
Genes (21): RPS10, NPTX1, RPS12, PPIF, THBS3, SNRPG, BUB3, NANS, NOMO1, SRPX, CRKL, LRP1, C4A, DEK, BTF3, PCBP2, RPS23, CTSZ, LRRC59, CMPK1, PLXNB2

Column: pr4c00112_si_001.pdf-24-PSMD14
Genes (21): EPHA2, PTMS, IGFBP2, BTD, RPS4Y1, TMSB10, GLA, ARF3, UBE2N, TGFB1, RPL18A, DUT, RTN4, GALNT5, LAMB3, DSTN, LIPA, UBE2V1, RBBP7, NAXE, RCN3

Column: pr4c00112_si_001.pdf-25-RPL27
Genes (20): AP2M1, HEBP2, DST, L1CAM, MGAT5, ALDH9A1, AZGP1, NOP56, APOE, STC2, MATN2, RPS19, CFB, UBE2V2, PPIC, ATP6AP1, CLIC4, DDT, ITGA6, DNAJC8

Column: pr4c00112_si_001.pdf-26-HMCN1
Genes (20): RALY, RPS21, PCOLCE2, FST, CDH3, YAP1, PFDN6, PRKAR2A, INHBA, RPL18, CRISPLD2, CTSA, RPL23, HSPA13, AXL, CUTA, CMAS, SSBP1, PTK7, GAA

Column: pr4c00112_si_001.pdf-27-ACY1
Genes (21): UBE2K, ATP5F1A, LTBP4, CIRBP, NAGLU, CHD4, P3H1, EIF3F, TPP1, PLXNA1, RPL19, SNRPD3, ASL, AEBP1, ACAT1, CEMIP, CPE, ISOC1, CNN3, ARPC5, HTRA3

Column: pr4c00112_si_001.pdf-28-ARPC3
Genes (21): LMAN2, CSTB, CA2, VAPA, PTHLH, EIF1, CHID1, MDK, GM2A, COL2A1, EPHA4, CDK1, CANX, CTPS1, PPT1, DCPS, SNRPA1, RPS5, ADSL, PLBD2, CBR3

Column: pr4c00112_si_001.pdf-29-EDF1
Genes (21): APRT, ADGRG6, ADIRF, USP39, CSNK2A1, STK24, GALNS, TXNDC12, RAB5C, CST4, ITM2B, VEGFC, LRRC47, CS, DCTPP1, UBA3, EFNB1, HMGN3, SLC38A10, SMOC1, LOX

Column: pr4c00112_si_001.pdf-30-RPS15A
Genes (21): ACO2, EXT1, TNFRSF6B, CSTF2, SRI, LRG1, CLSTN3, FKBP9, EPHB2, ANGPTL2, PAPPA, CXCL5, KYAT3, SERPINI1, PLAUR, EIF4EBP1, MANBA, RPL35A, MFGE8, CAPNS1, RPS14

Column: pr4c00112_si_001.pdf-31-FHL2
Genes (21): PFDN4, QSOX2, UFD1, CSRP1, BCAT1, BCAM, DENR, CLTB, MUC5AC, ARHGAP1, REXO2, OLFML3, DPP7, CORO1A, CNN2, TWF1, AP1M1, TSG101, SEMA4B, ICAM1, SDC1

Column: pr4c00112_si_001.pdf-32-AKR1C4
Genes (20): DNAJB11, PRCP, BPNT1, MASP1, ECHS1, RPS13, DLST, AFP, SRPX2, RAP1B, SCUBE3, NUTF2, MYDGF, MMP14, RPS24, CNPY2, EFEMP2, FRAS1, PPP1R7, CSF1

Column: pr4c00112_si_001.pdf-33-SIAE
Genes (21): SUMO3, ARPC4, BLVRB, MMP10, CDH13, SRP9, CLTA, RPS15, KLK7, CSTA, TBCB, MELTF, RPL9, ARF4, PAWR, TUFM, HLA-B, GRWD1, RPL32, ADAR, TCEA1

Column: pr4c00112_si_001.pdf-34-NIF3L1
Genes (21): ARF5, B4GALT1, P4HA1, ZC3HAV1, HPCAL1, SBDS, CGN, ACACA, CBX5, PLBD1, RPL27A, PTGES3, PVR, PDGFD, MAP2K2, UBE2M, MBTPS1, CD9, ANXA3, FTH1, SNRPE

Column: pr4c00112_si_001.pdf-35-PROS1
Genes (21): EIF3K, OAF, HYPK, CSTF3, GNAI2, MANF, ENSA, NENF, HEBP1, TGFB2, AK1, CLNS1A, PARP4, RHOA, PDGFC, AFDN, CDH6, TMEM132A, ITGAV, ARPC5L, LPP

Column: pr4c00112_si_001.pdf-36-F11R
Genes (20): CST1, EBNA1BP2, VAPB, BCAP31, CDC42, GALNT10, SLC1A5, BSG, CPOX, S100A10, ULBP2, RPL34, CKMT1A, GDF15, PRSS2, ERP44, COPS3, SH3GL1, DNAJC3, RPL22

Column: pr4c00112_si_001.pdf-37-ERH
Genes (21): SNRPB2, GAS6, RIDA, OS9, ANXA11, RAP2B, ANXA4, CRABP2, GNAS, EML2, PITHD1, HS3ST1, CETN2, SMNDC1, LIPG, ADAM17, SORL1, RAE1, CRTAP, SNX12, FAM20C

Column: pr4c00112_si_001.pdf-38-TCN1
Genes (20): NAGK, CCDC50, PFDN1, MAN1A1, CDK2, DCBLD2, RARRES1, SPON2, MYL6B, GALNT7, MINPP1, COX5B, CKB, TNFRSF11B, PIN4, NEO1, COX6B1, FBLN2, NAA10, HIBADH

Column: pr4c00112_si_001.pdf-39-RPL35
Genes (21): PDGFA, MUC5B, IL18, LYAR, RBM3, ITGA3, ENOPH1, FBLN5, DYNLRB1, TTC1, CD55, UBXN1, GIPC1, PCSK1N, SHISA5, TP53I3, CAV1, VWA1, IGSF8, COLGALT1, PODXL

Column: pr4c00112_si_001.pdf-40-RHOC
Genes (21): MIX23, WDR77, B3GNT3, FHL1, EFNB2, CTNNA2, PPP1R2, BAG2, ERAP2, LNPEP, HMOX2, AMPD2, PPP1R8, UBE2I, PEA15, GLB1, IGF2, GREM1, CDCP1, CIAPIN1, SEC22B

Column: pr4c00112_si_001.pdf-41-PQBP1
Genes (21): VTN, CSNK2A2, AGL, CST2, DDB2, SLPI, ALDH2, PSMD9, MCAM, NDUFAB1, DSG1, MGAT1, CHGB, CFI, CXCL1, ANGPTL4, ACP1, TNFRSF21, GET3, ALDH16A1, GMFB

Column: pr4c00112_si_001.pdf-42-MAN1B1
Genes (21): CD59, H3-3A, FGFBP1, BID, PDCD6, LAMP1, SZRD1, PEX19, H3-7, SRSF11, PHF6, ATP2B4, AREG, HMGN4, NOTCH2, PHF5A, JAG1, POLR2D, CNP, BCAT2, RAB6A

Column: pr4c00112_si_001.pdf-43-VASN
Genes (20): UXS1, PRNP, BLVRA, BOP1, QDPR, STX7, CTH, MAN2B2, TOMM34, ASAH1, S100A16, ADM, TOMM70, RAB5B, POR, PROCR, SUMO4, FUCA1, POFUT1, DNASE2

Column: pr4c00112_si_001.pdf-44-COL14A1
Genes (21): FAM107B, PNPO, PLA2G15, ATP5PF, NECTIN2, NELFE, AMIGO2, RPS20, ATOX1, RPL36A, GUSB, PIN1, RRAS, SNAP23, OLFML2A, WFDC2, ICAM2, UBFD1, GAL, HYI, FKBP2

Column: pr4c00112_si_001.pdf-45-B4GAT1
Genes (21): RPL38, GNPTG, ADAM15, ACYP1, IDS, CARM1, IGFBP1, DDR1, COMT, EMD, NUDT9, TOR1AIP1, DUSP3, MGAT2, PYCARD, NTN4, CNBP, COL8A1, ITGBL1, APOC1, CD46

Column: pr4c00112_si_001.pdf-46-PVRL1
Genes (21): ADGRG1, PTGFRN, ADAMTS12, RAB5A, AGR2, TWSG1, AP1S1, ZNRD2, LRP8, F2, MOB4, MIA3, EXTL2, CDH11, MRC2, ASPH, EMILIN1, CRMP1, SULF2, CDK11B, GCNT2

Column: pr4c00112_si_001.pdf-47-SPR
Genes (21): AK3, UBL4A, CPD, SIL1, TK1, PTPRJ, VPS4B, PARVA, CAMK2D, STOM, PRPF31, CARHSP1, B3GNT7, ADD3, PRPF3, PLAA, ARPP19, NIFK, SGSH, TRMT112, SEC13

Column: pr4c00112_si_001.pdf-48-CD81
Genes (21): BIRC6, SEMA5A, TACSTD2, B4GALT4, APOB, GNG12, CLEC3B, ALDOB, ADD1, ESYT1, UBE2C, HAPLN3, RPL36AL, MT2A, PWP1, EPHB4, ALDH1B1, BOLA2, YTHDF2, SCPEP1, CPS1

Column: pr4c00112_si_001.pdf-49-MESDC2
Genes (21): MPST, P4HA2, OSMR, NOTUM, TOR1B, LMAN1, ABHD14B, SNAP29, HMOX1, TGFBR3, CSTF1, BYSL, PMM2, STK10, REEP5, EEF1E1, DNAJB4, TNFRSF12A, LRPAP1, ATP6V1C1, PAIP2

Column: pr4c00112_si_001.pdf-50-B3GAT3
Genes (21): UBA5, RRAS2, NHERF2, XYLT2, SUMO1, VAMP3, TNFAIP6, MMP11, TIMM13, IFI30, PDGFRL, CWC27, ANXA7, IL6ST, HLA-E, EPDR1, PPP1R14B, LZIC, BCAS2, SLIT2, SPINT2

Column: pr4c00112_si_001.pdf-51-CSNK1A1
Genes (21): CTBS, TIMM10, ISG15, TRIR, SERPING1, UBE2D2, SUMF2, TNFRSF1A, ZDHHC5, RRP15, ARRB1, NBL1, NAGA, RAP2C, TIMM9, DCD, CTHRC1, NHLRC2, PTRHD1, ACADVL, STC1

Column: pr4c00112_si_001.pdf-52-CTSS
Genes (21): ENG, SLC12A2, MEMO1, UBE2A, POGLUT3, BAX, CDK6, ATP2B1, ROBO1, ARRDC1, RPL29, AKR7A2, CPSF3, LSM12, CAPS, NDNF, EIF4E, TMED10, CASP8, CTBP2, TIMM8A

Column: pr4c00112_si_001.pdf-53-DSC3
Genes (21): COX5A, RPA2, TIMCC, CBFB, GCLM, UQCRH, SAAL1, RAC2, DPF2, DCTD, ECI1, KIRREL1, CSNK2B, LAMA1, SNCA, TCN2, NRAS, PTPN1, SCAMP3, RAB2B, PGRMC1

Column: pr4c00112_si_001.pdf-54-ITPA
Genes (21): NDUFS6, RPL37, EFNA1, THSD4, LIN7C, SNRNP40, TMA7, BCL2L13, NR2C2AP, SREK1, ASF1A, FSTL3, C1GALT1C1, SIRPA, CLN5, PCDHGC3, HAGH, RRP1B, MOB1B, COX4I1, CREB1

Column: pr4c00112_si_001.pdf-55-OGFOD1
Genes (21): CRIP2, INHBB, ATP1B1, DDI2, ATF6B, RAB8A, CUX1, CREG1, HTRA2, QPCT, UBE2D3, AGA, BRK1, RNASE4, RCOR1, RAB13, RTCA, CD248, KIAA1143, CXADR, MYCBP

Column: pr4c00112_si_001.pdf-56-SLC7A5
Genes (20): FDX1, GRSF1, CAMK2G, JUND, GPKOW, ARSA, JUNB, METRNL, MUC1, ITIH3, ATRX, ATP6V1G1, ILKAP, CCNB1, ARL3, LAMP2, ATP1B3, COX17, PRRC1, C12orf57

Column: pr4c00112_si_001.pdf-57-COL5A3
Genes (21): GTF2F2, BMP4, LZTFL1, LBR, B4GALT3, PLD3, STX12, NOP16, LYPLA2, MAPK14, FAU, MGP, GALNT1, KRAS, SAP18, LOXL1, RMDN3, VAMP8, CCS, EVA1B, CTBP1

Column: pr4c00112_si_001.pdf-58-THYN1
Genes (21): ALDH18A1, NUDT19, IL33R, FURIN, SLC39A10, RPL37A, F10, CCL2, SEC24A, LTF, AAMP, MAMDC2, FAT3, PDLIM2, MRPL49, CSK, GALC, NEU1, FGFR1, GMPPB, CKAP4

Column: pr4c00112_si_001.pdf-59-MCFD2
Genes (20): IGFBPL1, CRIP1, PDIA5, ATF1, STK39, BUD31, ATP6V1E1, ARL2, ARF6, ZFAND6, OCLN, CDH4, PAMR1, SEZ6L2, LRP11, CTSK, CFAP20, POMP, SPOCK3, GCHFR

Column: pr4c00112_si_001.pdf-60-SLC4A2
Genes (21): NUP35, UBE2E1, NFU1, DTD1, RTF2, NOG, CHM, SIRPB1, ECE1, GET4, TXNL4A, CYB5A, PTGDS, RPN1, CYB5R2, CDC27, CSRP2, DCK, DDX47, GOLIM4, GOLM2

Column: pr4c00112_si_001.pdf-61-MANSC1
Genes (21): CEMIP2, PRSS22, XRCC4, ALAD, MGAT4B, PSG4, IFT25, ASNSD1, TIMM8B, COL11A1, MXRA8, TYMP, CNTNAP4, COL4A5, STUB1, SEMA4C, IDH2, UBXN4, TNFRSF19, YIPF3, LRBA

Column: pr4c00112_si_001.pdf-62-ANG
Genes (21): COMMD1, IL1RAP, FHL3, CRELD2, B3GNT2, CEACAM6, TRIAP1, ELP3, DDRGK1, GALNTL6, KGD4, PTN, NOSIP, PDRG1, SEMA3B, PTGES2, C1QTNF6, RBKS, NPTX2, NUDT3, ERVMER34-1

Column: pr4c00112_si_001.pdf-63-ADAMTS7
Genes (21): LEMD3, MIEN1, SFRP1, RGS10, GPRC5A, POLE4, AIF1L, PHAX, S100A14, ATP5F1D, LRP5, ABR, FKBP14, VTI1A, FUT5, LOXL3, ATL3, DPY30, AP3S1, MPZL1, DUSP23

Column: pr4c00112_si_001.pdf-64-THOC6
Genes (21): UBE2B, COPS7B, VAMP2, CHST3, NELFCD, GALK1, CD47, DSC2, ZNF428, SERF2, NT5C3A, CUTC, EREG, PLSCR1, B4GALT5, S100A9, NEGR1, PCDH7, BCHE, MATN3, SLC2A1

Column: pr4c00112_si_001.pdf-65-RGMB
Genes (21): ACP7, BST1, SOD3, UNC119B, MXRA5, BPNT2, EPHA5, SF3B5, NPTXR, SMPDL3A, TIMM50, RRM2B, FAM20B, PEF1, TAX1BP3, FBLIM1, GLCE, SLC38A2, CA12, MAPKAPK3, DNAJC10

Column: pr4c00112_si_001.pdf-66-FAM96B
Genes (21): CD151, MTHFD2, CD14, FBXO2, TFF2, GOLGA5, CNN1, EFCAB14, RHEB, ETHE1, FJX1, IRF3, ALDH3A1, CCDC126, FKBP7, GMNN, MLEC, NDUFAF2, SRXN1, CNPY3, C1orf52

Column: pr4c00112_si_001.pdf-67-MPHOSPH6
Genes (21): GNA12, LETM1, PSG5, MMP15, IL1A, FBXL18, GOSR1, OCIAD1, NECTIN4, CDK9, SLC16A1, TNFRSF8, SPINK1, FNTB, DAP, TSKU, ENTPD6, CCDC47, ADH1C, CX3CL1, UCK2

Column: pr4c00112_si_001.pdf-68-MPI
Genes (21): GPR35, AKT2, MAGEA10, BABAM2, CFAP298, ACAA1, POLR2F, POLDIP2, MZT2B, MAVS, RABGGTB, ADISSP, RAMAC, ACSL4, OLFM1, CXCL8, ARG1, PIK3IP1, M6PR, LAMTOR2, COL17A1

Column: pr4c00112_si_001.pdf-69-HMG20A
Genes (21): SLIRP, CDK7, PAEP, TMX1, RNASE1, UBE2E2, CIAO1, C1RL, SGCE, SORT1, NCSTN, UBE2D1, TMEM106B, MFAP2, NCR3LG1, SUMF1, SLC34A3, AP2S1, MRRF, ENPP2, STX6

Column: pr4c00112_si_001.pdf-70-MT1A
Genes (21): CASP3, UBE2E3, LRP6, CIB1, ARMC8, CLCC1, TGFBR1, CD58, MAN2A2, SECTM1, THY1, GPX3, SEMA4D, ICOSLG, ITGB5, CHURC1, RNF25, MXRA7, FADD, XPO4, CPQ

Column: pr4c00112_si_001.pdf-71-MEGF10
Genes (21): TSSC4, SUPT4H1, CCNA2, PDGFB, LOXL4, C1orf198, PPT2, PCDH10, TMSB15B, SPRR1B, C1orf56, UBE2G2, DSC1, ITGA5, TMEM165, COA6, UBE2T, CKS1B, DAB2, LPAR1, NUP62

Column: pr4c00112_si_001.pdf-72-CDC26
Genes (21): CXCL3, ST3GAL4, HACD3, TOR3A, XYLB, CENPF, MAN1A2, TSLIG2, TPBG, MICB, RPN2, ANTXR1, PLSCR3, PSMG4, EPHB3, FXYD2, FRG1, DLK2, ALPP, NRG1, ATP2A2

Column: pr4c00112_si_001.pdf-73-GINS3
Genes (21): NDUFA2, TTYH3, FZD6, APOC3, CCL5, HGF, UQCC3, BUD23, FIS1, PI3, RNF114, NUP54, GNG5, CDK5, KCMF1, NDUFV3, ANGPT1, SH3BGRL2, GPALPP1, COMMD3, UBE2G1

Column: pr4c00112_si_001.pdf-74-TBC1D13
Genes (21): TOMM20, PODN, NDUFS4, NUDT2, SSNA1, RHOG, CASP7, UBE2L6, XIAP, SLC25A5, EFNA5, RHOB, FAM177A1, TNFRSF10A, FGFRL1, POM121C, RBMS1, H6PD, RTN3, ABRACL, NDUFV3

Column: pr4c00112_si_001.pdf-75-CDSN
Genes (21): TOR1AIP2, NOB1, MOCS2, BCL2L1, WWTR1, ARMC10, ARMH3, GALNT4, CBL, CTNNBIP1, BPGM, SEC61B, SELENOM, QTRT1, PRSS8, ERBB2, S100A8, POLR1F, FLRT3, UTP15, CA11

Column: pr4c00112_si_001.pdf-76-SVIP
Genes (21): GJA1, NFYA, KLK8, UBE4A, NDRG1, SERINC5, PTPRD, CHCHD3, CHST10, LBH, IL6, ICAM5, POLR2I, HABP2, STMN3, NOP10, APOO, VAMP7, TMEM237, RARRES2, FAS

Column: pr4c00112_si_001.pdf-77-TGFA
Genes (21): SCAMP1, PARVB, SSU72, CHTOP, NFYB, ARL6IP5, AK6, SMAD2, MEA1, NPY, SRPRB, THBS4, NUDT4, ARL6IP4, CCDC25, GNPTAB, SPESP1, DCBLD1, RYR3, KIAA0319L, MMP19

Column: pr4c00112_si_001.pdf-78-LIPH
Genes (21): MIER1, HM13, PPM1L, SPC25, COL28A1, HEG1, ZNHIT6, MANEAL, SCARB2, HDAC3, CNOT9, CIAO2A, COPRS, TNXB, ADAMTS2, TSTD1, AKAP1, MICA, CDK4, NPW, RTN4R

Column: pr4c00112_si_001.pdf-79-COX19
Genes (21): CACHD1, DDX54, PCDHB3, ACOX1, CKS2, RTN1, ARSB, RNF181, KLKB1, NDUFA5, CDCA8, EXOSC1, PCYOX1, BBLN, VEGFA, CASP6, IGLL5, ENAM, BACC1, ZNF706, AKT1

Column: pr4c00112_si_001.pdf-80-DFFB
Genes (21): PTPRG, TMED9, BTN2A1, HPF1, SPINK4, PDGFRB, GPC4, LAMTOR1, MOGS, KISS1, CHML, CD63, C11orf68, IL13RA2, NPDC1, ATP7B, PRG4, FER1L5, SYNGR2, COG7, F11

Column: pr4c00112_si_001.pdf-81-TMED4
Genes (21): SLITRK6, IL27RA, YY1, PRKRIP1, MANEA, POLR2M, RETREG2, GOLPH3, HIRIP3, ACE, ITGA4, CADM4, PIGR, XTBD1, SLC4A7, MFAP4, MPG, TP53, ARL1, EPHA7, PNO1

Column: pr4c00112_si_001.pdf-82-GOLGA7
Genes (21): NUP43, PCDHB2, IL7R, CTSF, SYNJ2BP, SCOC, GCNT3, CD276, GCA, TMEM115, CHIA, MINDY3, GALT, SYPL1, BPHL, ESYT2, SLX9, KYAT1, ESAM, UMAD1, NAF1

Column: pr4c00112_si_001.pdf-83-ANAPC16
Genes (21): PTPRZ1, STIM1, SEMA6B, B4GALNT1, AATF, C1QTNF1, CEACAM1, GRK2, SCG5, ADGRL1, PIH1D1, APMAP, PCDHB14, SPTLC1, STX3, LRRC17, PCDHGA2, ITPR3, NMNAT1, TSPAN4, RBP4

Column: pr4c00112_si_001.pdf-84-RPP14
Genes (21): F13A1, NUP210, PRKRA, HDDC3, LYPD3, FAP, RAB21, SERPINA2, CD40, CST7, ISCA2, GPC6, MBP, WRAP53, NME3, INIP, PSCA, TBL2, JUN, NAA30, CHST11

Column: pr4c00112_si_001.pdf-85-BMP5
Genes (21): NCBP2, KLF5, TFAP2D, CD320, APLP1, LYZ, C9orf40, UQCRB, TSR2, KIN, DNAJC1, PTP4A2, LRATD2, MRPL1, IGF1, CHCHD10, GPNMB, PTTG1IP, VWA5A, ATL2, DPP4

Column: pr4c00112_si_001.pdf-86-C1orf50
Genes (21): JAM3, STX4, SAA2, ERLIN1, CYB5B, PODXL2, TM9SF3, CDC20, SRP19, TNFRSF1B, TM9SF2, POLR1E, IGFL1, CCNH, ASF1B, APOD, SUDS3, CDA, TST, COX7A2, LCMT1

Column: pr4c00112_si_001.pdf-87-COX16
Genes (21): GORAB, OXSM, CGGBP1, CSNK1D, KCTD12, WDR83, COL10A1, AFG3L2, RPS29, SCN3A, RANGRF, XYLT1, LIF, NSDHL, TSLIG1, ADAMTSL2, SLC19A1, PCDHGA10, POLR2L, TATDN3, GATD1

Column: pr4c00112_si_001.pdf-88-TENM1
Genes (21): SCARB1, DPCD, ERBB3, CASTOR2, CHD1, SSR1, CLDN4, FBN3, PCDH18, CEACAM5, FZD8, ANK3, SVOPL, NPTN, SHISA2, ADGRV1, CLDN3, STAB1, VWA2, IL13RA1, NGLY1

Column: pr4c00112_si_001.pdf-89-GATC
Genes (21): FOCAD, BCR, CP, WASHC3, HRG, RPP25, SPRY4, P3H4, RNF13, AUP1, KITLG, TFF3, ZC3H8, YIPF4, FMOD, PYURF, CYTL1, LYSMD2, COXFA4L3, ACYP2, GMPPA

Column: pr4c00112_si_001.pdf-90-COL4A6
Genes (20): SLC44A2, ARL8A, KIAA1191, SLC39A6, NRGN, VTI1B, NOTCH1, NBEA, STX8, MTRES1, YY2, EGFL7, COMMD6, MVB12B, RXYLT1, ISLR, PSG9, MFAP5, C12orf43, RNASEH2C

Column: pr4c00112_si_001.pdf-91-PGRMC2
Genes (20): ATP5F1C, PDGFRA, TRAPPC2L, ARL2BP, TSEN15, LGALS7, ITM2C, ZFAND5, WFS1, CISD2, APOM, VIPR1, GALNT3, FUT8, DNAJC17, GIP, GOLPH3L, HGH1, ADAM30, EIF4EBP2

Column: pr4c00112_si_001.pdf-92-SLC30A7
Genes (21): RIMOC1, ABI3BP, MAP7, PAXX, SERPINB13, MCRIP1, MUC4, ATG7, MT-CO2, POFUT2, ELFN1, PCSK5, MIA2, MSRB3, ADO, KAZALD1, SLC1A4, MED29, STYK1, LEMD2, THOC7

Column: pr4c00112_si_001.pdf-93-ISCU
Genes (21): SLC39A14, TSPAN6, DNASE1L1, ANAPC1, NUBP1, PTPRM, MLF2, STOML2, GLT8D1, C2orf69, ELP2, CLCN4, HEXIM2, PRLR, PCDH9, ZNF593, CMC1, POLR2K, SDC2, FAM32A, CDC23

Column: pr4c00112_si_001.pdf-94-TMTC3
Genes (21): PTCH1, NUDT15, OVCA2, ADAM12, ATR, KIDINS220, MCOLN2, NPC1, FGF2, NAAA, PRTG, HCCS, ADGRF1, PCDHA6, CETN3, XXYLT1, SNAPIN, ST3GAL1, MRPL54, CD101, MLLT11

Column: pr4c00112_si_001.pdf-95-C14orf119
Genes (21): ADD2, TNFRSF10D, STX16, IBA57, PLP2, ING2, FBXO7, TAPBP, PIGA, TSHR, COL15A1, NDUFA3, APOA4, CNTNAP3B, EDN1, CD99, TMEM51, SLC30A1, PHF10, CLDN11, NTM

Column: pr4c00112_si_001.pdf-96-ABCB5
Genes (21): XPA, WDR6, ERRFI1, PLPPR5, TTC9C, MRFAP1, BRAT1, GATM, HAUS1, NTN1, QPCTL, ABCA5, CENPC, FGF19, BFAR, FAT2, FRRS1, NPR3, TSPAN1, PTPRU, ACADM

Column: pr4c00112_si_001.pdf-97-SSR4
Genes (21): CCBE1, ADGRL2, REEP6, RETREG3, PRAF2, SPRR4, LAPTM4A, DEDD2, ELN, REN, POLD4, TMEM87A, SMIM12, ULBP3, CACNG6, MED10, ARL6IP1, SCG3, PRR15, WNT5B, CHEK1

Column: pr4c00112_si_001.pdf-98-LMTK2
Genes (21): VNN2, MCEE, TFF1, NSA2, MRPL42, MAFF, COL22A1, AOC1, TM9SF1, BMP7, ACBD5, TDP2, MYADM, CCDC112, INTS14, DNER, COX7C, SOSTDC1, ROR1, HS6ST2, CEP41

Column: pr4c00112_si_001.pdf-99-MRPS28
Genes (21): DGUOK, DKK4, B3GALT6, HS6ST1, DCTN6, ARSK, S100A1, RDH13, SPINDOC, FAF2, IZUMO3, THSD7A, FKBP8, FBLN7, GPRC5B, ANK1, NAXD, LITAF, NUDT22, GEMIN6, FLRT2

Column: pr4c00112_si_001.pdf-100-ACTL10
Genes (21): BORCS5, ISG20, TSPAN3, EPHA1, NDUFS5, CUEDC2, TOE1, GNG11, CLCN3, CDKN2C, ACMSD, USP46, CTNND2, GPR37, TMBIM1, BPIFA2, SCAMP2, OLFML2B, TIMMDC1, MYD88, CPSF4

Column: pr4c00112_si_001.pdf-101-ITM2A
Genes (21): CRELD1, DEFA5, SEMG2, PABIR2, MRPL13, SMPD1, ADAMTS15, ST3GAL6, AVEN, MST1R, SMIM11, ATF6, SERINC1, CCL20, TGFBR2, ATF2, GLIPR2, ENPP4, SPAST, TMED2, CYP2C19

Column: pr4c00112_si_001.pdf-102-C1QL4
Genes (20): HYCC1, ADAMTS9, METRN, MERTK, LETM2, ALDH3A2, MCRS1, CACNA1A, SUN1, SLC9A6, ID1, FAT4, KHK, PTGER3, ZWINT, RPL22L1, PPBP, SLC2A10, PKHD1, ADPGK

Column: pr4c00112_si_001.pdf-103-BRCA1
Genes (21): ITGAE, TDRD3, CA9, SP140, CEBPB, MRPS7, PMVK, SYT2, UBL5, GABBR2, PCDHGB7, C6, ABCB6, MRPS9, PRR3, ZMAT3, CREBBP, ITGA11, C1QTNF5, SMAD5, TMEM25

Column: pr4c00112_si_001.pdf-104-SCRG1
Genes (19): TSPAN10, ADGRL3, STAR, ZNRF2, HHIP, TRHDE, MRPS26, GEMIN8, NOTCH3, FREM2, ZSCAN32, CNPY4, CMC4, BAG1, RXFP1, BEND6, OSTM1, DNAJC15, DDX49

Column: pr4c00112_si_001.pdf-105-GYPC
Genes (21): BUB1B, POMGNT1, ABCA2, FAM168B, TOR1A, ADAMTSL1, ITGB3, KCNK9, YIPF5, DPM3, DNAJB9, LRIG3, GINS1, DHRS7, SLC22A7, SHPK, ADGRB3, CAPN5, CLSTN2, SHISA4, SLC71A2

Column: pr4c00112_si_001.pdf-106-MRPL35
Genes (21): NTF3, C4orf46, VSTM2L, MLST8, MSX2, DSG3, CD38, MPZL2, IDUA, TMX3, TMED5, NECTIN3, GFER, SLC44A3, VNN1, CHCHD5, IFNAR2, HAPLN2, CHST15, DNAJC19, TANGO6

Column: pr4c00112_si_001.pdf-107-ANKH
Genes (20): OLFM2, PTGIS, TEX2, SPATA33, MOCS3, TNFRSF11A, FAM168A, BOK, PON2, RECK, AOC3, GRIN1, CAV2, ASB9, ABCB7, SAP30, CEP95, PHB2, FAM234A, SHROOM2

Column: pr4c00112_si_001.pdf-108-GINM1
Genes (21): TMEM119, NKX2-2, SFTPD, PLA2G10, SUSD5, CASP10, ADPRH, SP3, CD84, TMEM184C, RCL1, STX5, CLDND1, COA3, SCARF1, SLC52A2, TLR10, NHLRC3, APOL2, PKD2L1, IL1R2

Column: pr4c00112_si_001.pdf-109-KIAA0195
Genes (21): CACNA1F, SCO2, GNLY, SLC12A4, SCNN1G, NAA38, B3GNT5, TGFB1I1, RFNG, C2orf80, DDX51, TMX2, IL24, TRPT1, PLXNB1, ETNK1, COXFA4, METTL5, CSH1, PRPF18, MOB3A

Column: pr4c00112_si_001.pdf-110-GDF11
Genes (19): WDR13, PCDH15, RHBDF2, COL16A1, UBIAD1, SLC16A3, POGLUT1, KCTD5, SVBP, SELENOS, DDA1, ITGB6, CR1L, LRIG1, FOSB, MRGPRF, SHANK1, ALDH3B1, PPP1R14A

Column: pr4c00112_si_001.pdf-111-KLK1
Genes (20): PLPP3, RFLNA, PAG1, C1D, NCDN, IGSF3, DECR1, COL9A3, TM9SF4, FCER1A, CHST12, CACNA2D1, FAM3A, DEFB1, TMEM263, RNASE11, BDNF, PDCD1LG2, CSRP3, EFNA3

Column: pr4c00112_si_001.pdf-112-TYRO3
Genes (21): SDK1, JMJD8, BIRC3, DNAJB12, DGKB, TMEM192, BST2, UBE2Q1, ARHGAP5, ABCG4, GALNT16, ZNHIT2, TTC13, CD99L2, MKRN2, COL26A1, NDUFA7, KLHL28, PNLDC1, PTRH2, CHI3L1

Column: pr4c00112_si_001.pdf-113-ADCY7
Genes (21): CNTN1, ARG2, ACP5, EVA1A, FEZ2, CCDC134, ATG12, CFD, PCDHAC1, SELL, COX18, SEPTIN5, CSGALNACT2, APLN, SLC29A1, RWDD4, ABCB4, TIPIN, LOC102724197, CDH19, SHBG

Column: pr4c00112_si_001.pdf-114-PTPN2
Genes (20): TENM3, PKIG, SLC9A9, AGPAT4, OR1N2, VSIG2, FLRT1, GSTZ1, TGFB3, EDARADD, IRX6, ADAM19, ENDOD1, USP19, CYB5R1, CD82, NUP155, BMPR2, ADAMTS3, GCNT1

Column: pr4c00112_si_001.pdf-115-MMP9
Genes (21): ITGB8, UGGT2, GPRC5C, TOMM22, IRF6, CDC34, SLC25A43, EMC7, ZNF837, SSC5D, AGTRAP, B3GALT5, NDN, ENDOG, ABCC12, THBD, STX10, ARHGAP6, ACVR1B, ROBO2, INAFM2

Column: pr4c00112_si_001.pdf-116-ATP2C1
Genes (20): TMEM229A, CYP26C1, GALNT18, CCDC117, CD96, CATSPERE, MTHFS, DPM1, ATP1B2, PLAAT3, CILP2, SMIM20, PPP1R11, TPD52L1, KEAP1, DAXX, ACVR1, RERGL, CRAT, FABP4

Column: pr4c00112_si_001.pdf-117-ADAM8
Genes (18): CELSR1, FNDC1, LRFN4, FAM53A, HCN1, CSF3, GGT7, ATP5MC1, VANGL1, NCAPH2, LIPM, P4HTM, ANO1, CXCL12, GNB1L, CIPC, TRPM2, SLCO3A1

Column: pr4c00112_si_001.pdf-118-EMR4P
Genes (20): FOXI1, SDF2, TOMM6, ABCC1, ZFAND1, SFXN1, TRIB2, CYP2U1, MEGF8, SFRP5, SDF2L1, CHGA, DNTTIP1, CADM1, MYL4, TBP, SERPINA5, ADCY1, NSMCE4A, LIN52

Column: pr4c00112_si_001.pdf-119-C11orf73
Genes (14): S100A7, TSPAN9, RBIS, CHKA, SPG21, MSMP, MZT1, SPRY1, NTS, CRLF2, C1QTNF3, KREMEN1, PCNX4, IL10RB

Column: pr4c00112_si_001.pdf-120-Gene
Genes (16): COL1A1, FBN1, WNT5B, OLFML3, COL3A1, THBS2, COL1A2, IGFBP7, COL28A1, SDC2, SLC34A3, FSTL1, ITPR3, COL6A3, GPR35, PAMR1

Column: pr4c00112_si_001.pdf-121-COL6A2
Genes (21): HGF, COL2A1, COL5A2, LTBP1, COL8A1, TPM1, EFEMP2, CALU, PLPP3, COL5A1, SFTPD, EMILIN1, SPARC, YIPF5, RCN3, CPQ, COL6A1, DKK3, PTN, ACTL10, PTCH1

Column: pr4c00112_si_001.pdf-122-LRP1
Genes (20): GJA1, CNN1, SERPINH1, ANXA6, CDH11, PIK3IP1, TRIB2, GLIPR2, EVA1A, ITGAE, HHIP, ADAMTS1, STC2, MRGPRF, FKBP10, MXRA8, CD99, PXDN, FBN3, CCDC80

Column: pr4c00112_si_001.pdf-123-LOX
Genes (20): GFER, P4HA2, FKBP7, NOMO1, FCER1A, ITGA5, COL5A3, PCDH18, GYPC, DES, CLCN3, RPS4Y1, RECK, FAP, ADAMTS2, ANXA5, PLP2, MXRA7, ADAMTS7, MMP2

Column: pr4c00112_si_001.pdf-124-CD151
Genes (21): SCARB2, ATP2B4, TGFBI, SLC16A3, SLC22A7, ATP5MC1, LOXL1, COX7C, MSRB3, KLKB1, IGFBP4, SFXN1, P3H1, P4HA1, PDLIM2, CD81, CXCL3, NID1, SPATA33, SERPINE2, FLNA

Column: pr4c00112_si_001.pdf-125-HEG1
Genes (18): VIM, CXCL12, CKS1B, RPL38, CYP2C19, PLPPR5, CBX3, SLC30A7, NKX2-2, TANGO6, TSPAN10, CACNA1A, ZC3H8, HMGB1, ITGB6, ZNF706, CSRP2, DFFB
